Source: Rummagene, which extracts columns of genes from supplementary tables. Genes are given as human symbols even where the study used another organism, and not in the table's order.

Genes (248): LCN2, TRIM26, LIFR, SIAH2, FADS2, KDM6B, DDR2, GCLC, NCOA4, KDM5C, CA9, BCAT2, SLC39A7, CDH1, DNAJB6, AKR1C3, IFNG, FZD7, PDK4, PGD, RB1, DLD, TFAM, PML, TP63, PTPN18, EZH2, USP35, SMG9, AKR1C2, ATF2, ATG5, PEX12, PDSS2, COPZ1, ELOVL5, PRKCA, SLC16A1, PIR, CDO1, PEDS1, G6PD, MAPK1, MAPK8, KDM4A, FABP4, SLC7A11, CYGB, MDM2, FADS1, OTUB1, ARF6, PROM2, SUV39H1, TNFAIP3, CARS1, GSTM1, MIB1, SESN2, BRD7, IDH1, CISD1, PEBP1, NEDD4, SREBF2, AIFM2, CHAC1, PTPN6, ALOX15B, MIOX, CLTRN, RPL8, SIRT1, MYCN, ALOX5, SOCS1, BAP1, GSTZ1, CD82, IL6, TSC1, ATG7, CHMP5, CPEB1, SLC40A1, CCDC6, FXN, DPP4, KEAP1, CGAS, TRIB2, NQO1, BRD4, STAT3, YAP1, PANX1, FTL, PAQR3, FAR1, STING1, MICU1, FTH1, SRC, LONP1, PANX2, SNCA, PEX2, ACSL3, ACSF2, PRDX6, CDKN2A, IREB2, PRKAA1, BMAL1, PIEZO1, MDM4, GALNT14, TF, KDM5A, ATF3, VDAC2, ALOX12B, PEX3, TP53, TAFAZZIN, CDC25A, IL1B, ALOX12, ACO1, CISD2, GSK3B, ALOX15, ATM, ATF4, RARRES2, HSPB1, PHKG2, CHMP6, ZFP36, MUC1, MPC1, SQSTM1, EGFR, TMBIM4, CAMKK2, SLC25A28, SIRT6, PLA2G6, ADAM23, TRIM46, MT1G, STK11, NFS1, AGPS, HDDC3, ZEB1, MTDH, TFAP2A, MEF2C, GOT1, TGFBR1, TFRC, NF2, AR, YTHDC2, FBXW7, KIF20A, TYRO3, HMOX1, PEX10, ACSL4, PPARA, AKR1C1, HSPA5, HELLS, SREBF1, CD44, GPX4, BEX1, ECH1, SAT1, CIRBP, ANO6, PRKAA2, NUPR1, QSOX1, ABHD12, KLF2, HIF1A, IDH2, GLRX5, GCH1, USP11, HCAR1, MAPK3, KLHDC3, ALOXE3, YY1AP1, PTGS2, SRSF9, CBS, PARK7, SLC1A5, KDM3B, SIRT3, ISCU, ACSL1, CDKN1A, EMC2, ETV4, MGST1, HSF1, SMPD1, GJA1, DECR1, CS, MTF1, CP, MYB, TLR4, METTL14, EGLN2, ELAVL1, ACVR1B, SOX2, NEDD4L, DHODH, BECN1, POR, NFE2L2, SCD, VCP, ABCC5, GDF15, FTMT, FH, HMGB1, CISD3, WWTR1, RRM2, NOX4, ATP5MC3, ABCC1, RBMS1, CAV1, LAMP2, CYB5R1, SLC11A2
Column: Table1.docx-0-symbol

Paper: PMC9992189
